Paper: PMC8008117
Gene lists read by software from the paper's tables and supplementary files (Rummagene). Names were converted to human gene symbols, whatever the organism studied; row order is not kept.

Column: DataSheet_2.xlsx-SK-N-AS_Proliferation_Genes-Supplemental_Table_S3_Ingenuity_Pathway_Analysis_of_differentially_expressed_genes_associated_with_proliferation_in_IGF2BP1_depleted_SK-N-AS
Caption: Click here for additional data file
Genes (521): BGN, RASD1, ATRAID, FOXJ1, LAPTM5, GADD45B, EBI3, BICD2, SETBP1, PPM1N, GCGR, PLAGL1, SOD2, CXCL8, CRMP1, SBDS, SAA1, MAFG, CHST2, PGF, FBXO4, TWIST2, VEGFC, SEMA7A, ELAVL4, RHOBTB2, TIAM2, FGF18, CYGB, COL8A2, ACP3, CCL11, RHOH, S100A9, NDUFAF3, TPH1, PHLPP1, COL14A1, MLLT1, PTPN6, TRAF3IP2, FBLN1, RACK1, PTN, STAT6, SLC4A2, IL24, CXCL10, GABPB2, CXCL12, LRIG1, FANCA, AHR, LOX, CAMK2B, CSF3, VTN, CD44, GRK2, SERPINA1, EGR3, CD83, LGALS12, TRPV2, LRRC4C, ST3GAL5, ANPEP, CD109, SLC40A1, NFKBIA, IL6ST, ZP3, COTL1, ITGAV, PPL, SH2B3, DLX6, TLR2, PRKAR2B, MYCN, EXTL3, SPP1, PCSK6, PFKFB3, AKR1B1, HDGF, YOD1, FOSL1, FZD3, TRIM22, IQUB, ROBO1, TNFRSF10A, PLAUR, FGFR3, RASGRF1, GEM, GDNF, SERPINF1, IER3, FGF1, NSG2, S100A4, RIT2, HYAL1, ADAM28, NLRX1, MYBL2, WIPF1, LCN2, C5AR1, CXCR4, TNFAIP3, RARG, HIF1A, NR1D1, UCHL1, IKZF2, PYCARD, IL4I1, DOK3, NOTCH3, FOSL2, RARRES2, NGEF, CREB3, PTPRO, MAP3K5, GPNMB, PCSK1N, CD74, KLF4, IFI16, SERPINE1, SOCS1, RRAS, TNFRSF1B, TRAF3, COL1A1, PTPRE, PAK4, FIGNL1, ITGAX, TRIM3, GNPTAB, CMKLR1, MUC1, MSN, CX3CL1, ICAM5, LTBP4, CD82, CAV1, THRB, CYP27B1, IL6, GATA2, SEPTIN9, FN1, IKZF1, RBPJ, GPHN, TFAP2C, CXCL11, MMP3, TWIST1, MFNG, IGFBP7, CACNA2D2, TNFRSF21, IL1A, TXNIP, TGFB3, PRPH, ITGA1, FOXC2, GNA15, LYN, HPGD, TNFRSF11A, OSMR, TNFRSF9, ICAM1, POSTN, F3, LIG4, SFRP1, EDN1, CSPG4, ST8SIA1, CXCL2, SLC6A4, RASSF5, SMARCD3, CITED2, BAMBI, ERO1A, CD34, PIM1, NR4A2, GJA1, HSPG2, FGFR4, RAD51, EFS, ITPR2, SDC4, DLX5, NOTCH2, EIF2AK4, PRKCH, TG, PML, FYN, PEX2, HTR2B, ARIH2, DGKH, BCL6B, CSF1, TIAM1, IGFBP2, NRN1, GPR183, CREB3L2, MET, B4GALT1, RIPOR2, IDH2, DIXDC1, SH3GL1, HS6ST1, PIK3IP1, TNFAIP6, SDC1, IL34, ITGB8, SCD5, IL32, PDGFRB, BEX2, PLXNA3, WNT5A, NELFE, DCLK1, DPYSL3, IL15RA, NEFL, F2RL1, CA9, JAG2, GAS1, CTHRC1, IL27RA, CDKN2D, ERAP1, ABCC4, AIRE, GPC3, TPM1, FGF19, IGF2, SLPI, CSF2, PTGES, CAT, CCN2, PC, STX7, APC2, VAMP7, SKP2, ELN, MAOA, TRAF1, ENPP2, INSR, HLA-DPB1, HR, UNG, IL20RB, WT1, NPAS4, NEGR1, RPS3, RPS4X, KRT16, RORC, GFRA1, BTLA, NGFR, AGTR1, RPL4, TLR5, DNER, LRRC32, NFATC2, ST6GALNAC2, CCNG1, NFKB2, EFNB1, IFI30, CDH13, NEFH, ITGAL, VGF, IL6R, ZNF423, CFP, IL33, NDN, PRKN, GGT1, BIRC3, S1PR1, HGF, ERN1, SLC3A2, LEPROT, GAD1, GDF15, HPX, TNC, ITSN1, TIFA, SULF2, TNFAIP8, CALCA, LAT, ULBP1, SOCS3, TMEM119, SGK1, CEACAM1, CISH, NR1H3, ZNHIT1, SMAD7, SPHK1, SPINT2, RHBDF2, RECK, STARD10, FEZ1, PLAT, PROCR, DDIT3, NPR3, CXCL5, OPRD1, PEG10, PCYT1A, C1QL4, CTSS, CCL2, DPP4, KCNMA1, FGF5, PTGS2, TLR7, GADD45G, EGFR, ERBB3, LGR4, CDK5R1, BCL2A1, LEPR, PLCL2, RBM15, SLC2A3, SEMA4D, ZMYND10, LGALS4, FZD7, FTL, RPS6KA1, VCAM1, LAMA5, SLC39A14, BANK1, COL8A1, PDE4A, IL9R, DCC, MPZ, DOCK2, BAG1, BASP1, CCL20, KRT17, FCGR2A, CREB3L3, LPAR1, P2RX7, TNFRSF10B, GNAO1, CDX1, FGF7, ACSL6, LGALS3, RAB3IL1, EPAS1, ITGA2B, ATF3, SIX4, IL1R1, HMOX1, L1CAM, STAT5A, STIM2, TGM1, E2F2, NUPR1, SLC7A11, CXCL1, ERG, SMAD3, IL1B, IMPDH2, CD14, CD9, PTPRZ1, SNAI2, DCN, DLL4, CHRNA1, PECAM1, THAP1, STAT4, EFNB2, TBC1D10C, IL11, SAMSN1, FNDC3B, CSRP1, NUDT7, BCL3, CHI3L1, NTAN1, RET, TNFRSF4, KLK1, NME2, S1PR2, MYB, PPP1R13L, EPOR, ITGA5, EPHB2, CDH5, RAC2, ADRB2, ZGLP1, LATS2, GNRH2, C3, RPS6, JUP, ABCB4, SPOCK2, C5, RNF144B, SYNPO, JAK3, ERBB4, VIP, ARRDC3, TNFSF10, TGFBR3, FOXL1, RBL2, SERTAD1, PIK3CD, PPARA, ARHGEF6, LTBP1, RC3H1, MYO10, CA12, IGFBP6, EFNA1, DDR1, NOP53, CLDN4, SRSF6, TNFRSF11B, KALRN, PRKACA, CXCL14, IL31RA, MAP1B, CD55, PLD1, NINJ1, SYNGAP1, TNN, CD80, PDGFRA, CNPY2, TUSC2, VANGL1, NPPB, SGPP2, MTSS1, EDNRB, FAS, DLG5, NFATC3, IGFBP5, ABL1, NFKB1, CD46, IL21R, ITGA9, PDCD1LG2, RAB13, RAB33A, NOD2, GAL, ADA, IL4R

Column: DataSheet_2.xlsx-SK-N-AS_Proliferation_Genes-Unnamed_3
Caption: Click here for additional data file
Genes (516): P2RX7, ITGAL, PPARA, NFKBIA, RRAS, PC, CD83, GPC3, FANCA, PYCARD, FGF19, STX7, NOP53, KLK1, CDX1, RPL4, IGFBP2, ADA, CXCL12, CEACAM1, LRRC32, SOCS1, CD109, MYBL2, MAOA, MYB, RHOBTB2, HGF, SMAD7, TIFA, ANPEP, SETBP1, GGT1, BASP1, RARG, SLC7A11, GPR183, IGF2, CXCL10, ARHGEF6, DPYSL3, PEG10, ITGAV, TNFRSF11B, CSF2, TRAF3IP2, GRK2, GAL, SRSF6, PTPRO, CITED2, THAP1, PDGFRB, IKZF1, SBDS, ELN, PML, IL6R, RAC2, HIF1A, STARD10, S1PR1, PPL, NFKB1, ULBP1, KRT16, PLD1, CXCL11, EIF2AK4, FOSL2, GPHN, RET, RAB13, FNDC3B, SAA1, TXNIP, DCN, CD55, RASD1, LTBP4, PPM1N, EFNB1, EXTL3, CRMP1, TRAF1, DCC, MMP3, CAMK2B, TIAM1, JAK3, GPNMB, GNPTAB, CSF3, KRT17, GDF15, COTL1, C1QL4, EGFR, NGFR, CXCL1, ACSL6, FOXL1, SERPINE1, RASGRF1, HPGD, KALRN, NFATC3, FGF1, IL11, RNF144B, EPHB2, SEPTIN9, EPOR, SPINT2, PTN, SLPI, COL8A2, LPAR1, TWIST1, IL1A, LAPTM5, TNN, HTR2B, MAP1B, IL1R1, RORC, RHBDF2, IL31RA, PIK3CD, SYNPO, TGFB3, FEZ1, HDGF, SIX4, SCD5, FOXJ1, NSG2, PTGS2, GABPB2, SEMA4D, SERPINF1, NDUFAF3, SAMSN1, TLR2, BCL6B, SLC39A14, NEGR1, GCGR, IL32, DOCK2, ERN1, VEGFC, NGEF, PRKN, ERBB3, BTLA, MSN, TPH1, IFI16, BANK1, NUDT7, S100A9, FOSL1, RIT2, EFNB2, HPX, GFRA1, TGM1, RC3H1, CD9, TNFRSF11A, NR1D1, ATRAID, ITGA1, LRRC4C, YOD1, EPAS1, CXCL8, SOCS3, SPP1, MYO10, RPS6KA1, CAT, IKZF2, KLF4, NOTCH3, ITGA5, ABL1, GNA15, STAT5A, DOK3, AGTR1, GEM, CCN2, BAMBI, ABCC4, FTL, IL21R, CA9, SLC40A1, EFS, GADD45B, IFI30, CALCA, FZD3, NUPR1, ST8SIA1, LTBP1, DDIT3, VANGL1, LEPR, CSF1, SKP2, STAT6, ENPP2, F2RL1, RBPJ, MUC1, EBI3, SMARCD3, CISH, MYCN, IMPDH2, CXCL2, TG, OPRD1, PFKFB3, IL20RB, SMAD3, VTN, FIGNL1, PDE4A, CDK5R1, PRKCH, NR4A2, E2F2, LEPROT, NRN1, CDKN2D, IL27RA, TIAM2, EGR3, WIPF1, JUP, DLX5, MLLT1, RECK, TRIM3, ITSN1, SDC1, CD74, AHR, TPM1, TLR7, IL34, GDNF, CCL11, TLR5, PRKACA, STAT4, GNAO1, CHI3L1, FGF18, PLAUR, COL14A1, FN1, DIXDC1, BCL2A1, PCSK1N, PCYT1A, PLXNA3, IGFBP7, SULF2, CTSS, ERAP1, DGKH, FGFR3, CD34, RPS3, TNFAIP3, CA12, TBC1D10C, HSPG2, PRPH, C5AR1, PIK3IP1, FGF7, PTPRZ1, C3, APC2, CNPY2, MFNG, ADRB2, TNFRSF4, SEMA7A, INSR, FBXO4, ARIH2, ICAM1, AKR1B1, NPR3, NLRX1, CFP, CTHRC1, CCL2, AIRE, BIRC3, CSRP1, MAP3K5, PIM1, HYAL1, S100A4, PTGES, TGFBR3, MTSS1, PECAM1, BICD2, VCAM1, CDH5, CAV1, NME2, NOTCH2, PLAGL1, B4GALT1, TRAF3, TRIM22, IL15RA, LATS2, GAS1, CREB3L3, ATF3, PPP1R13L, NFATC2, CCL20, TUSC2, BCL3, SH2B3, IL24, GADD45G, IL4I1, NEFH, RAB33A, LGALS4, CHRNA1, CD46, S1PR2, EDN1, MET, CCNG1, IQUB, VAMP7, STIM2, RBL2, MAFG, C5, ERBB4, TNFRSF1B, SLC4A2, PAK4, FOXC2, PEX2, NR1H3, NTAN1, ITPR2, NPAS4, IGFBP6, SFRP1, KCNMA1, CSPG4, ADAM28, DPP4, SDC4, FGF5, FCGR2A, ICAM5, PLCL2, TNFAIP8, ITGAX, FBLN1, CD14, LOX, TNFRSF10B, POSTN, SLC6A4, IL9R, TNFSF10, SPOCK2, CD82, IL1B, ABCB4, NDN, VIP, PTPN6, CYP27B1, IL4R, ST6GALNAC2, TNC, CMKLR1, RAD51, HS6ST1, JAG2, CLDN4, PCSK6, RBM15, COL8A1, NELFE, HR, VGF, SERTAD1, CREB3L2, TRPV2, RHOH, CYGB, UNG, IL6ST, BGN, HMOX1, ZGLP1, EDNRB, DCLK1, SPHK1, FAS, THRB, CACNA2D2, LAMA5, LYN, NFKB2, DLX6, NOD2, RARRES2, LGALS12, PRKAR2B, PROCR, ITGA2B, SLC3A2, ELAVL4, ZP3, LIG4, TNFRSF9, LCN2, ZNHIT1, SERPINA1, ROBO1, UCHL1, EFNA1, L1CAM, NPPB, RAB3IL1, CDH13, MPZ, DNER, ARRDC3, SLC2A3, DLL4, PLAT, ERO1A, ITGA9, BEX2, SNAI2, ICOSLG, FYN, TNFRSF21, PDGFRA, PGF, RPS6, RPS4X, GATA2, ERG, LAT, PDCD1LG2, FGFR4, SGK1, ITGB8, RACK1, PHLPP1, NEFL, TNFRSF10A, ST3GAL5, LGALS3, LGR4, COL1A1, CXCL14, RASSF5, BAG1, GNRH2, CXCR4, PTPRE, IL33, CHST2, ZNF423, IGFBP5, CD80, RIPOR2, CX3CL1, TFAP2C, TNFAIP6, CD44, IL6, LRIG1, NINJ1, GJA1, GAD1, CXCL5, IDH2, ZMYND10, ACP3, TWIST2, TMEM119, WT1, OSMR, F3, FZD7, CREB3, WNT5A, SGPP2, SH3GL1
